Source: Rummagene, which extracts columns of genes from supplementary tables. Genes are given as human symbols even where the study used another organism, and not in the table's order.

Genes (55): ARHGAP27 TCF23 SPIRE2 LMBR1L NCR3 DPYSL5 RHEBL1 COL18A1 TUBA1B PREB CGREF1 MC1R MAPRE3 OST4 MICB AIF1 DHH TCF25 ABHD1 KHK TRMU VARS1 LRRC37A2 LRRC37A ARL17A PRRC2A TUBB3 ARL17B TIGD2 ARB2A SPPL2C PRR30 ITIH5 AGBL5 MAPT PLEKHM1 CCN4 STH LST1 CRHR1 WNT3 DBNDD1 DEF8 TUBA1A GALNT12 KANSL1 TMEM214 TUBA1C MAP2 EMILIN1 CELSR1 FAM13A NR2F1 NSF HEY2
Column: 41562_2021_1069_MOESM4_ESM.xlsx-Table_S13-Table_S13_Significant_genes_from_gene-based_analysis_of_the_mvGWAS_results
Caption: surface area AIs, 33 cortical thickness AIs and 7 subcortical volume AIs; Supplementary Table **1**  Supplementary Tables 1–20 in one Excel file with multiple tabs

Genes (23): MAPT CRHR1 TUBA1B KANSL1 GALNT12 SPIRE2 MAP2 TUBB NR2F1 MACROD2 ITIH5 TUBB4A CGREF1 ZIC4 NCOA7 MAPRE3 FAM13A TUBB3 BBS9 DACT1 DAAM1 CELSR1 COL18A1
Column: 41562_2021_1069_MOESM4_ESM.xlsx-Table_S19-Unnamed_4; 41562_2021_Article_1069.nxml--Nearest_gene
Caption: surface area AIs, 33 cortical thickness AIs and 7 subcortical volume AIs; Supplementary Table **1**  Supplementary Tables 1–20 in one Excel file with multiple tabs

Paper: PMC8455338
